Paper: PMC4109850
Gene lists read by software from the paper's tables and supplementary files (Rummagene). Names were converted to human gene symbols, whatever the organism studied; row order is not kept.

Column: pcbi.1003713.s011.docx-0-Gene
Caption: enriched with genes involved in regulation of cell migration, mobility, growth, and proliferation (see **Table S4**)  Hubs in the differential networks of the breast cell states significantly affecting survival of breast cancer patients.(DOCX)  Click here for additional data file
Genes (22): ALOX15B, CDKN2AIP, CHI3L1, DCTN6, EBP, GCLM, HBEGF, HNRNPH1, HYOU1, NEBL, NIT2, NMB, PER3, PLTP, PRKX, PTHLH, SGK3, SLC7A6, SPHK1, SYN3, TENT4A, TXNIP
